Paper: PMC8585767
Gene lists read by software from the paper's tables and supplementary files (Rummagene). Names were converted to human gene symbols, whatever the organism studied; row order is not kept.

Column: Data_Sheet_1.docx-1-Gene
Caption: an excessive pentobarbitone sodium solution intraperitoneal injection for euthanasia. For further information, see the **Supplementary Material**  Click here for additional data file
Genes (10): YAP1, MEF2B, SOX9, STAT3, GAPDH, GATA4, MEF2D, SOCS3, MEF2A, HSF1
